Paper: PMC12003101
Gene lists read by software from the paper's tables and supplementary files (Rummagene). Names were converted to human gene symbols, whatever the organism studied; row order is not kept.

Column: JEV2-14-e70074-s002.xlsx-EV_Proteomics-Alternate_ID
Genes (300): A2M ACTB ACTC1 ACTN1 ACTR3 ADA2 ADAM10 ALB ALDOA ALDOC ANPEP ANXA1 ANXA11 ANXA3 ANXA4 ANXA5 ANXA6 ANXA7 ARF3 ARF5 ARG1 ARHGDIA ARHGDIB ARPC4 ASAH1 ATP12A ATP1A1 AZU1 BASP1 BPI BST1 C16orf54 C3 C5AR1 CA1 CA2 CAMP CAP1 CAPG CAPZA1 CAPZB CAT CD101 CD36 CD63 CD9 CEACAM1 CEACAM6 CEACAM8 CFL1 CHI3L1 CHIT1 CLC CLIC1 COL1A1 COL1A2 CORO1A COTL1 CP CPNE1 CPNE2 CPNE3 CRISP3 CSTA CTSG CTSS CTSZ CYBA CYBB CYFIP1 CYFIP2 CYRIB DEFA1B DPP7 DSG1 DSP EFHD2 EHD1 EHD3 ELANE ENO1 EPX EZR F11R F13A1 FCGR3A FCGR3B FERMT3 FGA FGB FGG FLG2 FLNA FLOT1 FLOT2 FN1 FTL G6PD GALNS GAPDH GAPDHS GCA GDI1 GDI2 GGH GLIPR2 GNA13 GNAI1 GNAI2 GNAI3 GNAQ GNB1 GNB2 GNG5 GOT1 GP1BA GP1BB GP5 GPI GSN GSR GSS GSTO1 GSTP1 GUSB GYG1 GYS1 H2AC20 H2AC21 H2AC8 H2BC10 H2BC21 H3-7 H3C12 HBA2 HBB HBD HBG1 HDGF HEBP2 HK3 HLA-A HLA-B HLA-C HMGB2 HMGN2 HP HPRT1 HRNR HSP90AA1 HSPA1A HSPA4 HSPA5 HSPA6 HSPA8 ICAM3 IDH1 IFITM1 ILK IMPA1 ITGA2 ITGA2B ITGA6 ITGAM ITGB1 ITGB2 ITGB3 JUP LAMP1 LCN2 LCP1 LDHA LDHB LRSAM1 LTA4H LTB4R LTF LYZ MDH1 MGAM MME MMP25 MMP8 MMP9 MPO MSN MVP MYH14 MYH9 MYO1G NPEPPS OLFM4 ORM1 PARK7 PARVB PDCD6 PDCD6IP PEBP1 PECAM1 PEF1 PFN1 PGD PGK1 PGLS PGLYRP1 PGM1 PGM2 PKM PLBD1 PNP PPBP PPIA PRCP PRDX2 PRDX6 PRTN3 PSMA1 PSMA2 PSMA3 PSMA6 PSMA7 PSMB1 PSMB8 PTPRC PTPRJ PTTG1IP PYGL QPCT QSOX1 RAB10 RAB11A RAB1A RAB1B RAB3D RAB5C RAB7A RAB8A RAB8B RAC2 RALB RAN RAP1A RAP1B RCSD1 RHOA RHOG RNASE2 RNASE3 RPIA RSU1 S100A11 S100A12 S100A4 S100A8 S100A9 S100P SDCBP SERPINA1 SERPINA3 SERPINB1 SERPINB10 SERPINB6 SFN SH3BGRL SH3BGRL3 SIRPA SIRPB1 SLC2A3 SLC4A1 SRC SRI STOM TAGLN2 TALDO1 TCN1 TF THBS1 TKT TLN1 TMSB4X TNFAIP8 TOLLIP TPI1 TPP2 TTR TXN UBB UGP2 VAMP8 VCL VNN2 VWF WBP2 WDR1 YWHAB YWHAE YWHAG YWHAH YWHAQ YWHAZ

Column: JEV2-14-e70074-s002.xlsx-Yop_Mutant-elicited_EVs-Alternate_ID
Genes (696): A1BG A2M ABI1 ABRACL ACP1 ACP3 ACTB ACTC1 ACTN1 ACTN4 ACTR2 ACTR3 ADA ADA2 ADAM10 ADGRE3 ADGRE5 ADGRG3 ADISSP AFM AGA AHCY AHNAK AHSG AIF1 AK2 ALB ALDH3B1 ALDH9A1 ALDOA ALDOC ALPL ANO6 ANP32B ANP32E ANPEP ANXA1 ANXA11 ANXA2 ANXA3 ANXA4 ANXA5 ANXA6 ANXA7 AOC1 APEH APOA1 APOD APOH APP APRT ARF3 ARF6 ARG1 ARHGDIA ARHGDIB ARL8B ARPC1B ARPC2 ARPC3 ARPC4 ARPC5 ARRDC1 ARSB ASAH1 ASL ATP1A1 AZGP1 AZU1 B2M BASP1 BID BIN2 BKGD BLMH BLVRA BPI BROX BSG BST1 C16orf54 C3 C4A C5AR1 CA1 CA2 CA4 CAB39 CALM1 CALR CAMP CAP1 CAPG CAPN1 CAPNS1 CAPZA1 CAPZA2 CAPZB CASP14 CAT CCL5 CD101 CD14 CD151 CD177 CD36 CD37 CD44 CD47 CD48 CD53 CD55 CD58 CD59 CD63 CD82 CD9 CD93 CDA CDC42 CEACAM1 CEACAM6 CEACAM8 CFB CFD CFL1 CFP CHI3L1 CHIT1 CHMP1B CHMP2A CHMP4B CHMP5 CIB1 CLC CLEC4D CLIC1 CLTC CNN2 CNP COL1A1 COL1A2 CORO1A CORO1C COTL1 CP CPNE1 CPNE2 CPNE3 CPPED1 CR1 CREG1 CRISP3 CRISPLD2 CST1 CST4 CST7 CSTA CSTB CTBS CTSA CTSB CTSC CTSD CTSG CTSH CTSS CTSZ CXCR1 CXCR2 CYBA CYBB CYCS CYFIP2 CYRIB CYSTM1 DBI DCD DDB1 DDT DEFA1 DEFA3 DIP2B DNAH7 DNAJC5 DPEP2 DPP3 DPP7 DPYD DSC1 DSG1 DSP DYSF EEF1A1 EEF1G EFHD2 EHD1 ELANE EMB EMILIN1 ENO1 ENO3 ENPP4 EPB41 EPX ERP44 ESD EVI2B EZR F11R F13A1 F5 FABP5 FAH FBP1 FCAR FCER1G FCGR2A FCGR3A FCGR3B FCN1 FDPS FERMT3 FGA FGB FGG FGL2 FGR FKBP1A FLG FLG2 FLNA FLOT1 FLOT2 FMNL1 FN1 FOLR3 FPR2 FTH1 FTL FUCA1 G6PD GAA GALNS GAPDH GAPDHS GC GCA GDI1 GDI2 GGCT GGH GGT1 GLB1 GLIPR2 GLOD4 GLRX GM2A GMFG GNA13 GNAI2 GNAI3 GNAQ GNAS GNB1 GNB2 GNB4 GNS GOT1 GP1BA GP1BB GP5 GP6 GP9 GPI GPX4 GRB2 GRHPR GRN GSN GSR GSS GSTM1 GSTO1 GSTP1 GUSB GYG1 H1-4 H1-5 H2AC11 H2AC21 H2AC6 H2AZ1 H2BC21 H2BC4 H3-3A H3C1 H3C15 H4C1 HBA1 HBB HBD HBG2 HCK HCLS1 HDGF HDHD2 HEBP2 HEXA HEXB HK3 HLA-A HLA-B HLA-C HMGB1 HMGB2 HMGN1 HMGN2 HP HPRT1 HPSE HRG HRNR HSP90AA1 HSPA1A HSPA4 HSPA5 HSPA8 HVCN1 ICAM3 IDH1 IFITM2 IFITM3 IGLL5 IL1RN ILK IMPA1 IQGAP1 IST1 ITGA2B ITGA6 ITGAL ITGAM ITGAX ITGB1 ITGB2 ITGB3 JAML JUP KNG1 KPRP KRAS KRT1 KRT10 KRT13 KRT14 KRT16 KRT17 KRT2 KRT5 KRT6A KRT6B KRT73 KRT77 KRT78 KRT80 KRT9 LAMP1 LAMP2 LASP1 LCN2 LCP1 LDHA LDHB LGALS3 LGALS9 LGALSL LHPP LILRA3 LILRB2 LILRB3 LIMS1 LMBRD1 LMNB1 LPO LRG1 LRSAM1 LSP1 LST1 LTA4H LTB4R LTBP1 LTF LXN LYN LYPLA1 LYZ MACROH2A1 MAN2B1 MARCKS MCEMP1 MDH1 MEMO1 MGAM MIF MME MMP25 MMP8 MMP9 MMRN1 MNDA MPO MPST MSN MSRA MTAP MTPN MVP MYADM MYH9 MYL12B MYL6 MYO1F MYO1G NAGK NAMPT NAPRT NCKAP1L NEB NEDD8 NHERF1 NID1 NIT2 NME1 NME2 NPC2 NPEPPS NQO2 NUTF2 OLFM4 OLR1 ORM1 ORM2 OSCAR OSTF1 P4HB PACSIN2 PARK7 PCBP1 PDCD6 PDCD6IP PDIA3 PDLIM1 PEBP1 PECAM1 PEF1 PF4 PFAS PFN1 PGAM1 PGD PGK1 PGLS PGLYRP1 PGM1 PGM2 PGP PIP4P2 PKM PLAU PLAUR PLBD1 PLEK PLEKHO2 PLSCR1 PLXNC1 PNP PPBP PPIA PPIB PRCP PRDX1 PRDX2 PRDX5 PRDX6 PRG2 PROS1 PRSS57 PRTN3 PSAP PSMA1 PSMA2 PSMA3 PSMA4 PSMA5 PSMA6 PSMA7 PSMB1 PSMB10 PSMB2 PSMB3 PSMB4 PSMB6 PSMB7 PSMB8 PSMB9 PTMA PTPN6 PTPRC PTPRJ PTTG1IP PTX3 PYCARD PYGL QPCT QSOX1 RAB10 RAB11B RAB14 RAB1A RAB1B RAB21 RAB27A RAB27B RAB2A RAB31 RAB32 RAB35 RAB3D RAB5B RAB5C RAB7A RAB8A RAB8B RAC1 RAC2 RALB RAN RAP1A RAP1B RAP2B RCSD1 REEP5 RETN RGS19 RHOA RHOG RNASE2 RNASE3 RNASET2 RNH1 RP2 RPIA RSU1 RTN1 RTN3 S100A10 S100A11 S100A12 S100A4 S100A6 S100A8 S100A9 S100P SCAMP2 SDCBP SELL SELP SELPLG SEMA4A SEMA4B SEMA4D SERPINA1 SERPINA3 SERPINB1 SERPINB10 SERPINB12 SERPINB6 SERPINB8 SERPINC1 SERPINE1 SERPING1 SH3BGRL SH3BGRL3 SIGLEC14 SIGLEC5 SIRPA SIRPB1 SLC16A3 SLC2A1 SLC2A3 SLC44A1 SLC44A2 SLC4A1 SNAP23 SOD1 SOD2 SPARC SPN SRC SRGAP2 SRI STARD7 STEAP4 STIP1 STK10 STMN1 STOM STX11 STX3 STX4 STX7 STXBP2 STXBP3 SUB1 SUMO2 SYK SYNE1 TAGLN2 TALDO1 TARS1 TBCA TCN1 TF TFG TGFB1 TGM3 TGOLN2 THBS1 TIMP1 TIMP2 TKT TLN1 TMA7 TMBIM1 TMC6 TMC8 TMSB10 TMSB4X TNFAIP8 TNFRSF10C TNFSF13 TOLLIP TOM1 TP53I3 TPI1 TPM4 TPP1 TPP2 TPT1 TREM1 TSG101 TSNAX TSPAN14 TSPAN2 TSPAN3 TTR TTYH3 TUBA1B TUBA4A TUBB TXN TXNDC17 TXNIP TXNL1 TXNRD1 TYMP UBB UBE2D3 UBE2I UBE2L3 UBE2N UBE2V1 UBE2V2 UGP2 UNC13D VAMP8 VASP VAT1 VCL VCP VIM VNN1 VNN2 VPS28 VPS4B VWF WASF2 WBP2 WDR1 YWHAB YWHAE YWHAG YWHAH YWHAQ YWHAZ
